Paper: PMC7482799
Gene lists read by software from the paper's tables and supplementary files (Rummagene). Names were converted to human gene symbols, whatever the organism studied; row order is not kept.

Column: thnov10p10743.nxml--Unnamed_0
Caption: Table **3**  Cell surface antigens expressed on normal, reactive and neoplastic human mast cellsExpressed on the surface of:CDCD2CD13CD14CD25CD30CD33CD34CD43CD44CD45CD54CD58CD63CD88CD116CD117CD123CD171CD203cn.c.
Genes (11): IL11, IL10, IL3, IL6, NGF, IL9, KITLG, IL5, IL15, IL4, IL13

Column: thnov10p10743.nxml--Unnamed_1
Genes (18): CD58, CD2, L1CAM, ENPP3, SPN, ANPEP, IL3RA, PTPRC, CD14, TNFRSF8, C5AR1, CD44, KIT, CSF2RA, CD63, CD34, CD33, ICAM1
